Gene lists read by software from the paper's tables and supplementary files (Rummagene). Names were converted to human gene symbols, whatever the organism studied; row order is not kept.

Genes (12): S100B, MSTN, CXCL14, GDF15, BMP8B, NRG4, VEGFA, IL6, NGF, EPDR1, FGF21, SLIT2
Column: elife-81559-supp2.docx-1-Unnamed_0
Caption: et al., 2019 highlights key advances with our approach as well as potential caveats (**Supplementary file 2**)  Comparison of MS-based adipose secretome studies

Genes (6): TNC, COL18A1, CFH, CTSS, SPON1, SPARCL1
Column: elife-81559-supp2.docx-2-Unnamed_0
Caption: et al., 2019 highlights key advances with our approach as well as potential caveats (**Supplementary file 2**)  Comparison of MS-based adipose secretome studies

Paper: PMC9674348
